Source: Rummagene, which extracts columns of genes from supplementary tables. Genes are given as human symbols even where the study used another organism, and not in the table's order.

Genes (5): STAT6, STAT1, STAT3, STAT2, STAT5B
Column: biomedicines-12-00045.nxml-Table_1-STATProtein

Paper: PMC10813391
